Paper: PMC12359972
Source: Rummagene, which extracts columns of genes from supplementary tables. Genes are given as human symbols even where the study used another organism, and not in the table's order.

Column: 13040_2025_472_MOESM1_ESM.xlsx-Table_S7-Unnamed_6; 13040_2025_472_MOESM1_ESM.xlsx-Table_S7-Unnamed_7; 13040_2025_472_MOESM1_ESM.xlsx-Table_S8-Table_S8_Information_of_pleiotropy_genes_identified_by_MAGMA
Genes (51): AGBL2, CELF1, PDILT, APOC1, CHRNB4, C1orf167, OR8J3, ST7L, RRP1B, APOE, TOMM40, MADD, CDKAL1, RAPSN, MOV10, PMF1, CLCN6, KCNJ11, WNT2B, KCNQ1, ATG7, SLC39A13, FES, FTO, CYP11A1, SLC25A44, BICC1, ADAMTS7, ZPR1, CMIP, PMF1-BGLAP, TCF7L2, KBTBD4, NR1H3, OR5J2, SKOR1, MORF4L1, SLC22A2, CCDC33, ACP2, NDUFS3, PTPRJ, THADA, OVOL1, ZNF652, UMOD, PSMC3, MTHFR, DDB2, CACNB2, APOA5
